Paper: PMC8115293
Source: Rummagene, which extracts columns of genes from supplementary tables. Genes are given as human symbols even where the study used another organism, and not in the table's order.

Column: 41467_2021_22953_MOESM7_ESM.xlsx-Figure_1i-Sample; 41467_2021_22953_MOESM7_ESM.xlsx-Figure_1i_data-Sample
Genes (11): ATXN1 ATXN10 ATXN3 ATXN7 CACNA1A KCNC3 PLEKHG4 PPP2R2B SPTBN2 TTBK2 TWNK
